Paper: PMC9706707 (part 11 of 20)
Source: Rummagene, which extracts columns of genes from supplementary tables. Genes are given as human symbols even where the study used another organism, and not in the table's order.

Column: mmc8.xlsx-Chicken-Unnamed_9
Genes (1000): EPCIP VPS35L FZD2 LANCL2 SCIN MBTPS1 CDH20 ZPR1 MYLK2 DNAJA4 PLA2G4A EBNA1BP2 HDDC3 PIGS ACAP1 TMEM59L PLPP5 ZFYVE26 NECAP2 ZNF827 CASQ2 ATG7 ADAMTS10 CRMP1 KCNG1 L3HYPDH SCEL CAMKMT ZEB1 PIGK HMMR PSMD3 SAMD12 THBS1 DCAF1 TDG MVK NUDT12 ELF1 PIAS1 CEP55 PDE12 ZBTB8A MELTF IL19 SLC16A3 NPTN SF3B1 ERP44 RWDD4 CRIM1 CREM HIKESHI GABRB2 CAMLG SETD2 NAGLU UBLCP1 TBC1D32 ACTN4 IDE ITGA11 NDUFB9 TM7SF3 GNPDA1 UNC79 NECAP1 RNF144A AKAP1 THSD4 XRCC2 SLC6A12 FAM161B RHBDD1 MNS1 RAB26 MRPL10 MTM1 ASTN1 CNOT1 WDR76 RPUSD1 PELI2 CCDC88A INA HTRA3 HEPHL1 POLR2B USP21 FNBP1 DSTN TFCP2L1 GABPA TMEM184C AP4S1 LARP6 STARD3 UPF1 DMRT3 BIN3 ERCC8 TARS3 MAPK8IP3 DCAF15 MTO1 PSAT1 ANKH PLEKHM2 MOB3A CNTLN DNAI7 EML5 RNF126 CCDC102A LRFN1 VPS39 EIF4G3 MAGI3 LAG3 CDKN1B RAB10 SAAL1 LIG3 LAPTM5 CDH11 ITGA1 FITM2 RRAGD KCNJ13 PSMB3 H2AZ2 RAB30 GINS3 SPIRE1 IP6K3 SERPINE2 NMNAT1 PLA2G12B DLL4 SPATA17 ARHGDIA COMMD3 FERD3L RPS8 UCP3 GRB2 PRRC1 C1QTNF7 MED1 LEPR GPR176 YBX1 IL18R1 CEP57L1 SH3YL1 PLS1 M6PR DDX51 ROR1 CSK CDK5RAP3 METTL21A DSTYK CASKIN2 ZNF513 PLEKHF1 CRYBA4 SPATA4 WNK1 CEMIP PCDH19 AMN1 HSPB3 CLTC FBXO32 PARD6A DEPDC7 SLC23A1 CAMK2B KIN FAM20B TTC19 IRS1 NCOA6 EXOSC8 FAM91A1 MAP1LC3A TMF1 SYCP2L LRIG1 ISYNA1 EIF3E MTRR CIT MET RGP1 PIAS3 SLC12A5 CHCHD1 ABL2 MRPS12 VEGFD SOX8 TMEM144 SHROOM4 NTF3 KIAA1191 LPAR4 CPS1 SLC35B4 SLC16A13 E2F7 PTPRU SLC43A2 ENPP2 FAM234A YIPF4 GABBR2 CHRD SLC9A1 SBNO2 SFXN2 PRCC TMEM204 EVI5 ROCK1 TMEM38B UBXN2B CLASP2 RCN2 NCALD ATP5MC3 NAB1 CLDN3 BBS2 SNTN TRMT5 EDNRA NTPCR PIANP GTSF1 DCTN5 DLD EDC3 ZNF385A FGF9 GPR68 ANKRD50 SLC26A6 NHEJ1 SLC29A1 PLIN2 SRI BRWD1 UBASH3B ADGRL2 TERB1 HSD17B10 R3HDM4 CBLN2 EREG LRRC8D RER1 METTL27 CDC50A SEC23IP IQGAP3 DPH2 OLFM4 POPDC1 MED18 PRPSAP1 ITGB2 TRNAU1AP FASTKD2 GJA1 EIF2S1 ATG4B LSM14A BLK LRRC10B HPGDS KCNIP1 IRF7 CPQ LDB2 FTMT CHRNA2 HEATR3 GRK2 RPAP3 SPATA6 CSF3R CORO6 THRAP3 SCAF4 NAA40 GLE1 CLK1 NAF1 XPO5 VCAN XRN2 PTX3 DCTN2 DPYSL3 RPN2 PACRGL FGF8 PRRG4 MLX ST7L TM9SF4 PIK3C3 TMCC2 STAT3 INPP5D NAALADL2 PORCN RAB9B HAPLN2 HMBOX1 ABHD11 TMCO6 RAPGEF1 ZNF319 TIGD5 STC2 FPGS SLC38A3 HS3ST2 NPR2 PSMD2 GJC1 PAX1 SLC11A1 DGKE UGDH CCSER1 SUPT6H GPR137C IFT88 SBNO1 OSTF1 RAD9B SNRNP40 LITAF GGT5 PLS3 LRIG3 VTCN1 EYA1 NCBP3 SMTN HYAL2 CYSLTR1 AIFM1 GORASP2 PARP1 MOSPD1 AHCYL2 TMEM237 IL15 SLC26A8 ARCN1 CDHR2 MC5R SMPD3 OMG SFMBT2 ABHD3 ARRDC1 CSF1R PIH1D2 EVC TSHR POU2F1 RC3H1 BICD1 IST1 GFAP WDR89 ANO1 KCNK2 ARID2 NYX TOP3A CELF3 NPHP1 PECAM1 ZNF318 CIB2 DPH7 ADAT1 CTSC PRPF8 VPS37A SPRYD7 TRANK1 GCM2 LIG1 HORMAD2 EXT2 PUS10 NUP62 PTPA ENDOG SEMA3A SSB NIBAN2 CLK4 ANO8 PXYLP1 THEMIS APCDD1 HTR2B GOT2 FEV WNT5A LAMB1 IREB2 PI4KA SGF29 SEC23B TASL MANEAL AMBRA1 XYLB GCH1 FMNL2 TYK2 ECSIT RBBP8NL EML3 MVP MYOCD DERL2 SMC6 MRPS23 SLC26A7 ANGPT4 JCHAIN PYGB PAM GALT RGS4 THRB DUS1L WDR74 PDAP1 MBTD1 POP5 PDE4D YTHDC1 MYO1D A4GNT DPYSL2 RLF FEM1B SLC51A RBM15 CDKN2C SNRK DCLK3 PIWIL1 FOXK2 RBP2 PLPPR5 FOXA1 IGSF3 NFKBIB TSN TCP1 NUDCD1 CDK12 SNX2 SFXN4 UTP20 MSTN LIMD2 FBXO30 PAK3 ENGASE ANKMY2 KIAA0513 TIPRL TRAF4 KIAA2013 FSTL5 ELMOD1 ABCE1 CENPH DPP6 EXD2 RPS6KA3 RIPK4 CNOT2 GAPVD1 SOSTDC1 SUV39H1 RELL1 TECPR1 UBXN6 GPT2 SPDYA TWSG1 CEP43 RIMS3 PFKFB3 SIKE1 APOA1 SENP1 ANKRD16 TMTC1 KICS2 PLEKHH1 SLC4A8 TOX3 SLC48A1 POFUT3 SYNE2 USP2 AREL1 CPSF2 PDZD8 CNDP2 MIEN1 SLC6A17 NR2C2 DCLRE1C CCR6 CCNL2 CEP120 EVI5L UPF2 RAB5A SREBF2 ELMO3 GRM4 PCDH18 OTULINL CADPS2 RFC5 LRP4 LMBR1 ANPEP FAM184A CIAPIN1 TOB2 FAM78B PEBP4 MRPL50 ACSL1 TBC1D8B LEPROTL1 MALSU1 ELP6 TAF6 DNAJC13 TOR3A SACK1G NEK2 USP6NL EIPR1 SRGAP3 STING1 GPATCH8 SLC35B3 CCDC43 SPAG6 RPP40 SMIM19 STARD8 RSRC2 THBS2 NECAB3 SRPRA PARVB LLGL1 BCLAF1 ATG5 DDIT4 LMF2 TATDN3 EXOG NPLOC4 SENP6 EGR1 TMEM33 RGS13 DRC2 XKR7 DLX1 VEGFA OPA1 ADAMTS12 SLC35A1 CDH22 GKAP1 SOX6 TNFAIP8 SLC61A1 LRRC1 MSANTD2 PIN4 B3GAT1 RAB25 NOP58 FLAD1 CUL3 VASH1 DENND6A ZBTB49 FRY MSMO1 NKX2-5 TMEM100 INTS15 DCP1B RBBP6 DIAPH3 ATF7IP PAG1 MED12L TUT4 CFAP221 EIF2B1 NMRK1 POLG PALD1 MYBPC1 TBC1D23 PRRC2B TBCCD1 ADAMTS6 SPG21 RCC1L CYTH4 F13A1 RNF207 CD40 CDC25A RGS18 ZC3H12D NDUFS2 SVEP1 LAMTOR2 NBEA EPHA2 OLFML3 SF3A1 KCNQ2 EPCAM ETV6 FBXL5 ABCF3 PLCB4 FBXL12 MPST NCOR2 ASIC1 ERCC6 RAB28 RALB TOR1A INTS2 ABCB7 ARMC1 LRIG2 LACTB CDK19 TIPIN GORASP1 RNF2 PSME4 TSGA10 TBL1XR1 MSL1 HHIPL2 USP34 MCOLN3 CSE1L NOC3L IL12A HYAL1 ZMYND10 SZRD1 SLC6A4 RNF6 PRKAG1 SLC30A6 CANT1 WDR44 CLP1 MARVELD3 VDAC1 STAB1 MMP9 CUTC TM9SF2 ULK1 CNR2 HAAO IMMT ATG12 SLU7 CDK2 SFRP4 PTPRE TMPRSS9 SRPX NDUFB7 VPS50 ADGRG5 PHACTR1 MEAF6 FAM167B PROCR ATXN1L PTGFR BRAP MAP3K8 ITGA8 SPTAN1 MSGN1 IQGAP1 HNRNPLL SNUPN MICOS13 KCTD20 S100A1 ANGPTL1 BTAF1 MYLK3 PLXNB1 METTL15 SLC46A2 KANSL1L TBL3 CEP85L IFNGR2 CLCC1 SUGP1 CCDC167 LCA5L FLRT3 MRTFA PLPP2 LRFN5 FYCO1 FIGN MED11 ZNF687 SLC26A3 SMAD1 TMOD4 NAMPT CAPRIN2 ANXA10 METAP1D ELF3 BACH2 NSUN7 WBP4 AICDA CBLN1 GDAP2 TMEM267 NIPAL3 UTP15 NHERF4 HSDL2 UBN1 PPEF2 CEP135 STRAP C2CD5 ENDOV PGAP3 LRRTM2 NDNF BNIP2 MRPL9 GABRR2 ATF3 MTF1 COQ10B ZNF777 TUBD1 UPRT VTI1A ANGPTL7 TINAG TRIP12 BCO2 WAC TMEM183A ASH1L SYAP1 MICU3 FAM117A TCIM TEX9 WAPL DLK2 FANCF STK25 RXYLT1 SHQ1 FAM219B RLIM YRDC RASSF7 DOT1L RELN SH3TC1 UNC50 HNRNPU PAPPA CMKLR1 B3GALT2 NCAPG2 ARHGEF11 MKRN2 CACNB2 ARHGEF12 LIPT2 STRN3 MYO1C FUT9 ZMAT4 C2orf69 NR1H4 QDPR IPO9 OXTR PRPF4 ARHGAP45 MSH3 YTHDF1 DDX4 ADAMTSL2 ATXN2 GJA4 EBF4 COL14A1 TAF2 EDEM1 ARSB CHCHD5 AGFG1 B4GALT4 SMC3 MTREX WASHC5 RASA2 MLLT11 ADAMTS14 DPM2 CDKN2AIP FBXO41 SAG PTRH2 UBFD1 GPX3 TOR2A KCNH6 GTF3C1 FBXO21 FARSA WFIKKN2 NFATC1 TMX3 SMNDC1 PRDX3 EXOC1L DPH1 KDM1A PLA2R1 DGKZ SLC35A3 MEF2B LEMD2 ST6GALNAC4 MYCBPAP TSPAN2 NT5DC2 PHLPP2 SLC45A2 METTL25B PSMC3IP GCNT3 COLGALT2 PRKCD CEP131 ARL15 CACNG4 GMEB1 WNT10A PTPRQ CLSPN RTCA OR51E2 SLC18A2 SNTG1 CHGB PSMA4 IHH TXLNA MPHOSPH8 SH2D3C MCTP2 COPB1 NPVF KRR1 ITGB5 CD276 VPS36 NVL SLC43A3 SNAPC5 TTC7B NRG2 DDX23 CCT5 RMI2 GALC FOS AGK PPM1D TSPAN12 SLC8A2 NARF NAA15 DR1 PPP1R27 ASXL3 GATB SPTLC2 DNPEP POC1B CDC7 MTRF1L CBFB CLEC3A THAP1 RAB8B MRPS30 RGS8 TSHZ3 EIF4E1B GRM1 MCC TMEM86A DNAJC1 SPRING1 ZBTB40 KCNK12 ASB6 DTNBP1 HTR3A MTRF1 ASPA PDE1C GINS2 VOPP1 CASP3 HTR4 MECOM C9orf72 TMEM214 SLC22A7 LRCH2 ADPRS CARMIL3 MARK1 TMC6 TANC1 DNAJB9 EBF3 FZD1 RERG ARID3C DDB1 RILPL2 BCAR1 AGPS NECTIN3 USP10 PXK ANKRD29 CHKA SECISBP2L EIF3B ORC4 POU2AF1 ABCC1 MEIOC YEATS2 EMILIN3

Column: mmc8.xlsx-Chicken-Unnamed_10
Genes (1000): ANKS3 AURKAIP1 YTHDC2 NOTCH2 CNOT11 CNRIP1 FAT2 GLCCI1 GRIN2C SPRED1 SGK1 SRL CSMD3 CPLX2 STK10 PDK3 P2RY14 RBFOX1 B4GALT7 TMEM252 RNF121 BLM TRMT13 IRAG1 BCS1L SPATS2L KLHL20 AKAP10 C1QTNF7 TBC1D5 NSG1 PTCHD1 SMG6 PCNA F9 POFUT1 SMIM5 PCDH1 SF3A3 GNAO1 ANO1 NFASC FAR2 MPZL2 PPCS NDUFS2 SF3B3 PYGO1 RNPC3 SEMA4C KMO ZFAND1 IFT140 CEP170 C9orf152 BRD7 SSRP1 TRIP11 SPTLC1 ISLR2 ADRB2 GFM1 CYTIP VPS26C EPHA2 MAEA ABCG1 FRA10AC1 MIPOL1 CNPPD1 TRIP13 USP15 ZDHHC15 PKNOX1 DOCK2 YAP1 PIGF FASTKD4 F3 WNT10A ALKBH5 FYN DMRT3 IFNGR1 KDELR3 BRD2 AGPS MYBL2 FOXM1 CENPT CSGALNACT2 TRANK1 GDAP2 PPP3CB ZBTB43 CCDC90B MAPKAPK2 SLC9A9 STK17B GRIN2A TBCCD1 ANGPT1 PIGV RMI2 HCFC2 ABI1 ASB6 EIF1B PPA1 RTCA RFX2 GLYR1 RAB3GAP1 ARRDC4 SEC61A1 SUMF1 USP48 NAB1 LRRC1 DGKD ATE1 TUBGCP3 MANBA RPUSD1 ATP7A ERCC3 ZNF292 GNAT2 ITGA4 TUBGCP2 ZFAND4 TBR1 NDC1 PRIM2 BRAP SDR42E1 S100Z UST SETD3 EIF3D PPP2R5C ARAP2 EHF ARRDC1 TLK1 SORT1 NUB1 SNAP47 SLC25A28 MEIS2 ERP29 GEMIN6 TRMT11 ERAL1 RNPEP SNUPN MRPL24 IQGAP1 CYBA SLC25A26 OXSM SIRT3 STAMBP DMTN ABRACL CDKL1 GABRD LAMTOR2 DHX15 NPEPPS HEMK2 HIP1R TPRKB GRIK3 L3MBTL2 NGLY1 USP34 YTHDF2 ALG3 FGF5 DEPDC1 TEPSIN DNAJC5B BRF2 BAG1 UQCC6 ADAMTS2 ABR LIMK1 HAUS2 LMNB2 PSMD11 ABCB9 LRRC18 ATP13A1 ME1 MYLK CAMK1 MRE11 GALK1 DAG1 TXLNG PFDN1 VPS11 GATB NAGLU JDP2 UBE2O B3GAT2 RAD18 TRIM62 NRARP HOXC4 UBR2 FGF23 NOA1 HMGCLL1 RPA1 SUCO CAND1 HIKESHI NWD2 FAM13B NAV2 MRPL35 KCNMA1 MYBBP1A CNNM2 TAB2 NGF RSPRY1 EMP2 FAM222B SLC25A17 DCN CHPF2 NFRKB C1orf216 ROMO1 ASH1L THBS2 C5 CASP8AP2 ADD3 GXYLT1 NDEL1 FCHSD2 SASH1 PFN4 ANKRD10 ECD TRIM8 CFAP69 NAV1 ZNF236 COG2 SCFD1 BANP PDS5B YDJC BRWD1 AMPD1 DAPK2 NUDT12 MPDZ SP4 AGPAT4 ATG3 TKT ING2 OSCP1 GFAP TRPC6 TEKT5 SUPT6H UGP2 WDFY3 VEZF1 REC114 CDKN3 CTNNBL1 EFEMP1 PIK3C2A SAMHD1 FEN1 RAG2 FIRRM UBR1 ATP2C1 MTF2 PGM2 NLRX1 LOXL3 NF2 RNF6 ABCA1 PSMB2 NOL11 SLC45A2 CUL5 FOXK2 JMJD1C UTRN GID8 VAMP4 PPFIA1 RGMA TRIM23 SYF2 CASR VPS37D HOXB13 EFR3A GLRX5 ATP6V0A2 WDR81 LRBA ZEB1 RPP38 ABCA4 PPP1CB DCTN4 DCUN1D5 RORC KRR1 TOE1 JCAD MAPK8IP2 SLC30A6 SP1 OSR1 CD4 ADCK1 GLP2R GALNT6 GTF2IRD1 PLPBP BIN1 STK31 DLG1 TBX3 FAF2 DNA2 COL1A1 DNAJB4 UNC13D ATF6 ARSB SLC37A4 TMEM242 SMARCD1 TRIP12 CWC27 KLF6 CABLES1 SVOPL MRPS10 GABRG1 DGKI UBTF TMEM208 CYTH1 SREBF2 GC ST18 RUVBL1 CIP2A PPP4R1 SLC22A16 GOLGA4 GSG1 PTGES POR STN1 PARP9 EXOC5 TCEANC2 NRDC BICRAL P4HB NEK4 LRMDA RGL1 SHTN1 INTS14 PSPC1 ITGA3 MAPDA TIE1 CTSB COMMD3 DNAH10 NUS1 IREB2 SGSM2 GDA PTGFRN SPRTN GPATCH4 CALCR GTF2E2 THEMIS LHX6 TCOF1 DOLK GPATCH11 SLC5A8 DGKZ SEC14L1 HMOX2 STK32A TCP11L1 ZFAND3 PCYT1A UBR5 HGD ATP8B3 PCYOX1 YOD1 NDUFA10 RMI1 ANXA6 DCAF15 SEPSECS LMBRD1 ARMC9 GDF6 DCPH1 LRCH3 SPART BBOF1 MED8 MYB HEATR3 HSD17B10 SLC4A2 CPM E4F1 PAH ANAPC4 PAQR8 REPS1 BMP4 MED16 DPH1 USP6NL MARVELD2 FAM204A CDK7 SEC63 TAB3 PDGFA SLC9D1 NUP153 RTKN EDF1 ASPN OSBP B3GALNT2 ERO1B NETO2 TRIP4 LDB2 SPDYA APBB1IP PTCH1 ADAM11 KIAA1191 CISH NFKBIE BAIAP2L2 SOX10 DCUN1D4 C2orf42 CDCA3 ABCB7 LRFN5 APMAP ACOT12 CLEC1A HAND2 AK7 DDAH1 VDAC1 MTFR1L SLC38A10 CCNI DOK4 PARN TANGO6 CRADD EFR3B CDC40 SLC5A5 APLP2 LRR1 SURF6 KMT2C ZNF609 GJA3 TPGS1 NR6A1 NDUFS1 POPDC2 TXN DOT1L BUB1 GSAP SLC44A2 CNGB3 CARMIL3 SIPA1L2 TRIM50 IFFO1 SPTBN1 CCDC167 SLC44A5 SUGP1 CYP1B1 PAX2 FRYL ACOX3 RCOR3 SRSF11 TDRD9 AQP4 DAZAP1 ACVR1B MTMR6 CDH10 DNAJB12 SCNN1G ERCC8 IL7 AHCYL1 SP3 NIBAN2 BMPR2 MTMR7 FKBP15 CEP131 ZNF644 SUOX PDXDC1 NIT2 AMPH TMEM86A LUM TMEM161A EIF4E1B MYMK TRAF7 QSER1 TOP2B CTNNB1 MAD2L1 FEZ2 ITFG1 ELF2 ATG10 NAPB PARK7 FAM43A GSN TMEM267 DPY19L4 VCPIP1 BCAP31 ATG9B NDUFS3 EDC4 NPR2 TIMM50 HYKK ACP6 RSL24D1 B3GALT2 GPR15 HSD11B2 WDR37 TYRP1 SRPRA NRROS ANKRA2 PMPCA APC CABP7 LURAP1L ABRA RNGTT PRR16 MCRIP1 SSTR1 SNRNP25 MRPS23 CAPN15 SESTD1 USP7 NETO1 FER GABARAPL2 SIAH2 TMEM39A AQP11 C2CD2L TBX18 MOCS3 FAM234A UBXN11 TRAPPC13 MANF CCN1 DCPS C6orf120 GHRH FBN2 RGS14 CUEDC2 KANSL2 CISD2 TBC1D7 IFNAR1 B3GNT9 IMPG1 AARS1 SLC9B2 CARD10 CFAP96 ALPL TMEM183A TRPC5 CDK14 TNS2 DDX51 APP P3H2 PHIP NYAP2 ZBTB1 PSMG3 FLOT2 TM2D2 TLL2 NHS MIDN RLF HTR2B MLLT1 PIANP WDR48 SFMBT1 TAF6 TLR4 GRIK1 ZNF512 UCK2 NKX2-3 CCDC18 C2orf69 SUV39H1 RUNX1T1 HAPLN4 VCL TNS3 VPS13D HPS3 U2SURP NRBP2 HPCAL4 RAB8B INTS10 GPC4 CLSTN1 ALKBH4 ACTN4 CCSER1 PLEKHF1 ELAPOR2 MINDY3 GARS1 TTC28 HEYL ZDHHC16 CDC50A CHST7 SH3BGRL2 PDS5A SNX33 DEPDC7 CYP11A1 COL1A2 CLDN2 PLEKHG5 MINDY2 CDKAL1 CRYL1 ZCCHC24 CEPT1 WDHD1 TDRD5 IFT74 FMR1 TMEM50A PDE1A IDE PRP4K DPH5 DOCK5 TTC1 UNC50 CYB5D2 TMEM39B EXOC3 BUD13 EPC2 RCC1L ZBTB8A TRAPPC8 ATP2B1 ESCO1 PNPLA6 SYCE3 SLC30A3 HABP4 UBE4A PIAS3 LIMD2 PTGR3 TNMD NCDN FMNL2 PIAS4 DOCK3 CCDC148 ENG ERCC6 DSG2 FDX1 PHF3 PHKA2 PPP1R37 CPNE2 HS3ST5 ANAPC7 LCA5L NUBPL MAPK1 YIPF3 PLXDC2 POLR3H PLAA UPK3A KIRREL1 MESD NECTIN1 SLC35F3 LARS2 PLD6 YJU2B TCN2 CNDP2 RUVBL2 DCTN1 IL1RAP ADGRL4 MERTK PIK3CB KDM8 ASCC1 RBMS2 PLD1 NFE2L2 CRELD1 RSU1 CLCC1 DNAJB13 PSMC5 GATA4 CACNA2D1 DPP4 GRM4 IPMK MRPL28 HOXC12 SLC35F4 SEC23IP KCNQ4 AGAP1 RB1 VIM TWF1 SCAP FGF10 CXXC4 CSNK1D IST1 MBLAC2 PARD6G NDRG4 PKP2 EYA3 AASDH PSMG2 CASP9 SEMA3C KLF8 RNF41 DOP1A NPTXR SLC39A13 ZDHHC21 KCNV1 INTS6 TMOD4 PJVK NPRL3 ARPP21 SENP6 PIKFYVE SPATA16 SDF4 LARGE1 TAF4 PKD2 SNX11 ZNF654 NCF2 PPP1R9B WWP2 PRR14L NOXA1 MYT1L GABARAPL1 PEX1 PSME4 MICU1 NDUFAF7 MT-ND6 DIPK1A RIOK3 RAP2C USP38 FUCA1 LRRFIP1 ZNF777 PUS10 KIDINS220 CASP8 UNC5B CLUH ATG2B SLC25A15 SCRG1 GMEB1 CTCF GBX1 SLC38A2 KPTN SMO CLMP AMIGO2 RAP1GAP2 CRYZL1 PGPEP1 LPCAT1 CSK NOC2L CCNE2 TSC22D2 ELOVL6 CHD9 ADCY5 IVNS1ABP SYNCRIP WDR18 RSF1 ADAMTS12 RBP3 NDE1 UPF1 ADAT1 EIF2D NVL SUPV3L1 CUL4B CLSPN GOLGB1 ARID4B NR2F1 LAMC1 PGD STAB1 MIEF2 FARP1 DDX46 PLEKHM1 UBL7 PPP1R3C PLCG2 ERN1 RAB17 MCUR1 RFC3 CYB561A3 POLDIP2 MTHFR DPYSL3 PEX6 METTL3 TMEM150C URB2 RHCG PCBP2 GUCY1B1 SLC35E1 PITPNB RIC8B EXTL2 WDR89 PDP1 SMCHD1 ANGEL2 PTPRO KCNH2 CRISPLD1 WWC2 BNIP1 GPA33 EYA1 C22orf23 CASK SHROOM4 DSP FKBP10 PRMT8 NCBP1 AGPAT5 SEPHS1 NRXN3 NR2C2AP PLCD4 BDH2 ASH2L EED CASP7 EPYC SENP5 ZNF513 EP300 TPMT BOC RASSF1 ANO3 PTPA EDNRA MARK2 MYO1E MLLT10 EVC2 NR4A2 CACNA1D CHODL STOML2 EXOC2 BMP2 SGMS2 PSMB3 CDC20 LRPAP1 NSFL1C DNASE1L3 IGF1R IQGAP3 NUP188 MNT PIK3R1 LPAR1 KIFC3 SLC4A8 AHSA1 GAB1 NAPA USP30 MRPL18 CACYBP TULP1 PHACTR2 JAKMIP3 GRB10 FBXO21 LMF2 PRDM2 FGF8 WRAP73 TTI2 RAP1GAP ANO10 PES1 MCAM GPR107

Column: mmc8.xlsx-Mouse-Human-Mouse_transcriptionally_conserved_gene_set_in_each_tissue
Genes (996): CDKN2C SOX14 C2CD4C GTPBP4 ATOSB IL1RAPL2 SYNDIG1 SLITRK1 TRA2B NKX2-1 FAM20A SFXN2 SYT9 PRMT8 MAP1A CALU DHX30 GDNF TMEM97 NCLN SEPSECS TRAPPC9 NPSR1 CBLN1 NPY5R PRPSAP1 RAP2A FBXO42 COQ10B VPS41 SLC6A2 DEAF1 EIF4G1 SP3 GDF2 NCKAP1L MIOS TJP3 SVEP1 SLC17A6 GATB TINAG RHO MSGN1 AHSA1 YPEL4 VAX1 SDAD1 GLCE TMEM208 P2RX1 KIAA1143 BBOX1 MYBPC3 MSS51 DNER CALHM2 GPR176 AGTR2 EIF4G2 DGKG SORCS1 VPS16 KCNA10 ADGRA2 MEIOC SOST HYAL1 PAX3 NABP2 GPR149 SART3 AP1B1 PLEKHM1 NDST1 C1QL2 FEV HSPG2 TDG KDM1A ZBTB7A SLC29A1 LYPD1 CACNG7 FAM20B SLC6A17 FBXO5 MYO1A MED8 VAMP4 TRAM2 USH1C NOC2L GABRG1 IFT54 HOXC12 RNF19B ZIC3 NKX2-5 DOHH HOXD3 KDF1 JARID2 BAG1 KERA UNC5A VANGL1 LMOD2 MAPK8 SHC1 GPR82 STMN4 LMBRD2 TYRP1 EDNRB CTSH FBXO45 GNG13 SH3KBP1 DYRK1A NTF3 RAB6A CNTN6 TMEM174 PPP2R5E BFAR MAB21L1 CBFB TSC22D2 KLHL18 BARHL2 VIPR1 UPF2 PLPBP ASIC5 UBE4B BEST3 CRBN CACNG1 EPS15 PHLDB1 RAI14 SUGP1 GAP43 SLC35A3 ATR SYT4 UTRN KBTBD12 SLC17A5 ICOS NCBP1 TMEM170B ABHD11 RASIP1 KIAA1549L HOXC13 SIN3A GRID2 TBX5 BCAP31 TIMM44 TMEM207 SACK1C GCM2 RNF6 UBE3D GFER MTHFD1 AQP11 GABRA4 BRPF1 MRPL3 INPP5D ARNT2 MAPK10 RBM46 TRIM67 MRI1 USO1 PPP1R9A IRS4 CRNKL1 NRSN1 MTFR1L PDZD11 LYSMD3 NT5C1A CHRM2 LLGL1 BRINP3 KIFBP SRPK2 HNF4G TLX3 ASZ1 TFEB FAM76A TSPO ZCCHC8 SERINC4 APOBEC4 EPYC KBTBD8 SPARCL1 CSMD3 PHYHIPL YIPF5 FAM162B P2RX2 WSCD1 MSMP LRIT1 SCFD1 TGDS MSX1 ELMOD2 DDB1 NDST4 MIDEAS BCAR1 MC2R CSF1 SLC2A8 SFRP2 M1AP ASIC1 SELENOI ITCH MATN2 NEURL1 ECEL1 GLYR1 TPRKB EP300 CALB2 SLC40A1 OLFM3 ODF2 FSHR MBLAC2 LONP2 VGLL2 HIBCH LAS1L ZDHHC13 TBC1D20 MYC NDUFAB1 PHF21A MMP2 ADD1 SLC37A4 DNAJC3 CABP2 NR1H4 FSCN2 CAV2 ASB18 CHGB GRIA1 AAR2 FETUB ADIPOQ RPA1 SPINK6 TAB2 ESR1 PTPRC XPA PCDH10 SPRY1 PRP4K FBXO22 ACTN1 STK11 NOS1 RSRC2 STAM2 FBXO33 CARD11 PELI1 ANO3 METTL24 SEC22A PENK KLHL2 SPHKAP OTX2 FER TBC1D13 ARL1 NTN4 TENT5B TBX4 NAA25 OXCT1 SLC4A10 EIF4EBP2 FGF22 YTHDC1 FICD ELMOD1 POF1B NDST3 EXOSC7 NPRL3 LRRTM4 RPIA ARHGAP45 CFAP418 KCNH5 NEK9 VIPAS39 TTC13 MAP2K3 RRN3 ADGRG6 B3GNT9 HJV FASLG ADGRG1 APOA4 PCYT2 CLYBL MINDY1 MT4 CHAT AVPR1B HDGFL2 ATP5PF OSTM1 HAUS2 MST1R PAX9 ADPRM DSTYK MICU2 KCNG2 PMP2 CMKLR2 ST8SIA2 ANKRD40 SLC38A3 CEP55 DAD1 KCNK2 NTS CNGB3 SEPHS1 COQ5 TDRD3 HHLA1 WDR7 PIM1 GATA4 PGAP2 BRD1 CPN1 DSEL NSUN4 CHST12 CSTPP1 ABHD2 SMARCC2 MTR SLCO2B1 PDE4D EEF2K BSND ZNF326 EN2 NXPH1 MAPRE2 COPG1 CFAP90 ACOT12 SIL1 MYF6 MCOLN2 GPR107 CEP89 NPS NMUR2 SV2A DYRK2 ZNF512 GEMIN2 TOB2 WNT9A TMEM161B ALX1 TMEM263 IL31RA OPN4 PPP1R1C RASGEF1B ABHD6 CPT2 PPL CACNG5 PTPRU ATP6V0D2 IQGAP1 RGS21 NRXN1 NR2C2 NCOR2 MIMS2 ZNF319 SLC39A12 RGN TFAP2B RAD17 UBAC2 AGPAT5 ATG7 TCF7 ATP6V1G3 BAHD1 COPB1 OTULINL MYSM1 CRTC1 TMX3 RNF144B IL9 ANKS4B TRMT5 LHX8 RSPH9 LPL YAF2 S1PR4 PLA2G2E MIEF2 CD164 ANGPT4 CPSF2 FEZF1 CCNG2 TRAF5 MAPK8IP1 GATA5 ARL14 ZDHHC16 CRP ARID3C NID1 PAX7 ANGEL2 CPA6 GUF1 ISL1 ASB10 EIF3F CDK12 SSTR1 EXOC1L PPP2R3C ADAMTS2 CPSF4 IKZF1 CIMIP1 CNTN5 ZC3H12B MINAR2 DYNC1LI1 FKBP4 CRYBB3 PLCZ1 DDIT4 LINGO1 FBXL18 PSME4 SRD5A2 HTT SCN8A EIF5B LHX5 RANBP3 RASAL2 ZBTB11 MRPL58 CSRP3 NR0B1 LRRC52 FSTL5 DHX36 ACTL6A COL1A1 BTBD10 NOP58 CIMIP2A FOXG1 ING1 PCF11 IGSF21 OLFML2A CTNNA1 SLIT3 LTBP2 LRRC49 TAC1 CDKL1 CLSPN DCAF1 KAT7 CNGA2 CLCA1 MRPL48 P4HA2 SNRPC KPNA3 MC4R ASPSCR1 GNAT3 FGF18 LRP2 ODF1 PLAT RAB2A A1CF CCN2 ZNF598 KCTD12 UMPS TPH2 ENO4 OSBP DNMBP LNPK UCHL1 TMEM114 PIGW TRPC4 FAM219B SLC6A1 UQCC6 NR5A1 LRRK2 CIAPIN1 OPN5 DHDDS ZHX2 MARCHF6 UST RBKS TCF21 CREBBP NR3C1 TRIM8 STX17 PEX1 GOSR1 CCDC117 SPP2 MMEL1 GDF10 RPRD1B TNNT1 KLHL27 SLC36A1 PHTF1 NFIA SMURF1 HTR4 GTF3C1 SANBR MMS19 SVIL HMCN1 CSTF1 NPVF APBB1IP PLCD3 PSMD4 ECT2 SPTAN1 HEY1 STAU1 AIP FBXO28 TENM3 P2RY14 HAND2 MPV17L2 NEK1 CERCAM GBE1 VDAC1 EDC4 INPP5K ELP3 GRXCR2 DGKI TASL IL13RA2 MDGA1 VCPIP1 NKX1-2 CASP9 RNF169 NXPH2 SYCE3 CPLX4 SMARCD2 CHRNG KCNG1 LMNB1 PCDHAC2 MRPS23 KLHL1 BSX SLC24A1 ADGRA1 PTPRQ KBTBD3 OTP NUP214 SMC1B QRICH1 CASQ2 STK32A TRMT2A SLC15A5 CCDC60 RAB26 NDUFA8 EML6 VSTM2A E2F7 SPAG9 HOXD13 SMPX MYMK AGO1 SP1 CLRN2 KLHL38 KCTD20 SLC5A7 PMCH SCAF11 PDK2 CCKAR FGG VTI1A GJD2 IL2RA UNC79 FOXA1 RARRES1 UQCR10 SEMA4G MTNR1A HELLS RPS6KA2 SLC6A5 PPM1D RGP1 DAPP1 EPHB3 CD82 INTS8 FAM163B ASF1A FILIP1 PHC3 KCNT2 GALNT18 IRX4 CLUH RAC3 NDUFS1 TTC14 GRXCR1 SLC28A3 ARHGEF16 ANKRD29 CNIH3 KAT6B TMEM14A PITX1 MASTL LIPG SLC9A8 MAP1B DPP6 UBE2Q1 TAF3 BCORL1 SNRNP40 GABPA FOXM1 PHC1 GPATCH8 GJB1 SACK1F NPY1R MSI1 GLOD5 KCNV1 TRIB2 FBXO32 LETM1 RGR CFAP144 SLC66A1 AP4S1 CNTLN NFKBIE ARMC1 ALX3 RERGL SNAPC5 SLC7A14 FIG4 STX6 OPA1 BAIAP2 ADAMTS19 ADGRB2 DECR2 LEMD3 MTM1 DDAH1 ROBO2 C11orf52 NOL6 ARL15 NPC2 TSN TMEM61 JMY PIK3C3 GSX2 PLCG2 GKN2 IFT20 RNF103 FAIM2 NDUFB7 PRPF4 XRN1 PLA1A AGL TBC1D1 CRABP1 NOB1 MYF5 CAND1 NOVA1 NELFA CER1 WNT5A MRC2 SLC44A5 CUL5 SRP72 B3GNT7 TIRAP ZC3H12A MORC3 METTL14 KLF7 SETD6 ZNF827 HS3ST2 TRPC5 GLRX3 KREMEN1 RAB30 CCDC172 SYT10 PDGFB LAMTOR3 GMEB2 SYNCRIP KDELR3 TWNK FAM43B TPST1 DNAJC5 TMEM223 SST CAMK1G TRIM33 RTF1 CRH DNMT3A OSBPL8 NPY2R SEMA3F EXOSC3 ZNF521 ABCG8 LMX1A SALL1 SSTR5 UPRT PDE3B HAUS1 ETAA1 MYL4 GCG SPRYD7 INTS14 PAX1 KLHL15 WBP2 DHRS7C QKI CCDC174 TECRL PCMTD1 PLPPR1 ARMC8 SQSTM1 PEX6 TRPM8 NOX3 FTMT SLK GABRA2 PTPDC1 WEE2 CCDC43 NBR1 MYOG RUBCNL EPC1 PPP1R3D APOA1 CTDSPL2 LRRC4C GSTO2 SHMT1 FLRT3 RGS16 RABEPK EXT1 RRBP1 GCN1 RWDD4 CCNF CLEC3A TXLNB TPPP2 VAV3 MAP2K1 ZFPM2 UFSP2 CDH1 NOX4 TIMELESS MARK2 TRPC7 SLC18A3 GPR139 GPR26 NCKIPSD PTK2B PPRC1 FERD3L ACTR1A U2SURP EOGT LIG3 NOTCH2 PDZRN3 IFNAR1 PCBP2 HAPLN1 HOXC11 CBLN4 DMP1 SETDB1 LIN28B MLH1 METAP1 OTULIN S100A10 STRA8 SLC30A7 SSB CCSER2 PSPC1 AKAP11 TBX22 AQP2 DOT1L CCR10 ZSWIM3 PSTK PRRG3 ZBTB2 ERCC8 CRX NCAPH DLX5 ONECUT1 KIF18B GPR50 ADCY1 SERTM1 SPAG6 CLPS BMP3 UBAP1 NRARP TAAR2 DUSP16 HDAC4 ROCK1 ZFYVE27 C6orf120 WDR41 UNK SIX2 GAD2 POLR1B ROS1 PPP1R3A CPXM2 SNX3 MGAT4D BMP15 UBR2 ALDH6A1 SLC25A3 PRADC1 HOXD12 HCN1 UNC5D JAM2 EPHA7 SMPD2 OTC GABRA5 DPYSL2 DIP2C ST3GAL4 ANO4 SCN10A MTG1 PROM1 SIPA1L2 C8A HNRNPLL CCDC186 RAB12 NR4A1 ABCB11 HELZ MCCC1 BAIAP2L1 OPTN GJA8 ADD2 DDX20 BPIFB6 NMT2 NEUROD6 IGFBP1 LFNG CIAO3 PEX14 PDCL2 LGI1 HPCA LYN GTF2H3 UTP4 MMP9 IARS2 HELT POLDIP3 SLITRK3 CACNG2 AHSG CLCC1 LNX1 CDC42BPB SLC10A2 ADCY8 DTX2 SIX6 UBLCP1 PRDM6 FAM81B COPA BCL11B PRR5 PRKAB1 PTPRZ1

Column: mmc8.xlsx-Mouse-Unnamed_1
Genes (994): BAMBI SPDEF EFHC1 PSMA4 TRAPPC3L PRDM13 FRA10AC1 PCNA PUSL1 ATG5 CENPM PAM SLC3A1 GPR83 TMC2 PIGK NDFIP1 NKX2-1 SYPL1 TMEM98 MPC2 ZNF367 SF3B3 MTREX GABRA6 FYCO1 PIP5K1A HEATR3 SPPL2B EVX1 CNGB3 CRYBA2 SLC16A3 CDCP2 ABI2 HNRNPA0 FNBP1 MBTD1 AP5S1 CIAO3 EEFSEC RUNDC1 URB2 HEY1 NTMT1 LHX5 SEZ6L VIL1 ABRAXAS1 POMT2 ADPRS ZFYVE27 LUC7L FANCG GPR82 SGTA CREB3L3 NGEF INTS14 CLEC3A PIANP LRIT1 TMEM120A IDUA DMC1 NXPH2 SFRP1 CABP4 DRAM1 DENND1B NIF3L1 EOMES P3H2 RANBP3L HSD17B10 ATP6V0A1 APOBEC2 HCK VGLL2 LZTFL1 SUSD4 DAPK1 WASF3 PDIA3 CLDN16 GPR161 PARP16 PSMG3 XPNPEP3 B4GALT7 HOOK3 NSUN2 CRYL1 EIF2B3 ALPL B3GLCT MEF2B FASTK ITGAV NRP2 ERLIN2 GPR15 FFAR2 MGAT1 RASGRP3 EXOSC2 IL9 OAZ2 HARBI1 THYN1 ACVR1 TCF25 ELF5 BTBD9 TRMT11 RAB9B CYTH4 SMARCAL1 ACSF2 GPATCH1 ZZZ3 PDZRN4 NOL8 LGALS3 PLXNA2 MEGF9 SRPK1 PCCA ARSI GCLC FMNL3 GRXCR1 CIT PINX1 SLC49A3 RPS8 VAX1 ARRDC1 PITX1 PHACTR2 DUSP23 MAMDC2 ZFAND3 DNAJC17 CD93 OGFOD1 PES1 MYDGF DENND6A ATXN2 COG4 R3HDML RNF115 GJA8 CMKLR1 LDLRAD1 DYNC2LI1 NSDHL RAB17 BSPRY AXIN2 FAM219A DDB1 AKAP1 CNOT1 SLC4A10 PPP2R5E RASSF6 AGO1 LRRC3B GAD2 RHOU ASXL2 GBX1 CRMP1 TRMT61A NME8 NAGA TP53INP1 KLHL38 COL26A1 TRPS1 FMN1 ESPL1 POU2F3 PRKAG2 B3GALT2 PAN3 AGBL5 FLI1 BMP7 RPL3L CDH8 FER ANKRD6 SART3 SPATA20 YDJC FADS3 TESK1 NUDT12 UTP11 MFAP3 KDELR2 ESR2 TRDMT1 HOXD12 TEX2 TMPRSS15 RRM2B SLC5A7 BORCS5 IGFALS TRMT5 FCRLB PDGFD ING2 NPY1R ATP1B4 LHX8 SLC38A8 SSTR5 STEAP3 CUX2 TAOK1 APBA3 DNAJC24 COL13A1 NDUFB9 ARPP21 ASH2L SLC17A8 TMEM242 ARHGAP12 DOCK9 NAV2 NAA35 FAM167A SPDL1 NOTUM MARCHF4 EFNB1 SYT1 CNGA2 IAH1 AP1B1 RAD21 CYFIP2 KRAS DDX31 HMGCR OAF SMARCC2 YIPF6 TBC1D16 FBXO48 CLTC EARS2 CD276 EVX2 EFNB2 CLRN2 RARRES1 PPP1R27 VPS26A XYLB ATP6V0A2 RNF44 HAT1 SLC6A11 CCDC6 PRCC APBB1IP DDAH1 FAM162A CHRNA2 GLRA3 CLPTM1L SMARCAD1 AMOTL1 ARHGEF12 SREK1IP1 PGAP1 SYNDIG1 NCF2 ASB3 UTP20 RGMA NTHL1 STXBP3 ALKBH5 TBC1D4 PRPF4 ANKIB1 OTX2 NOTCH2 RPP38 ZWILCH TNPO1 CRHR2 NRG4 NUP88 ATF6 SLC6A5 OSBPL11 CLXN PDCL TRAF3IP3 GJC2 TINAG TMEM9 TCEA3 GZMA CDK3 CHORDC1 MTMR12 MYOD1 SYNPR TMEM131L RABGAP1 EMC7 GPR139 RGR TRAF7 KDM7A DAP3 ADD3 HAX1 EXOSC1 TLX3 MRPS31 RAD18 DAPK2 KCNH6 TLL2 MSMP UBXN10 PPP1R3D GTF3C4 NAV3 RGS14 FAM162B LRRC42 DERL1 NFXL1 PDAP1 SLC25A15 STEAP4 ZC3H7A ZNF513 ANKRD17 ZUP1 PUF60 ZNF830 LEF1 GPC5 SNTN CKAP5 GMPPA SLC18A3 TCF7L2 FBXL12 CRYBB1 CD86 UBE2Q1 MC4R SLC25A39 RIN2 OGFRL1 GIT1 SLC35D4 GIT2 ORMDL2 GORASP2 PRDM10 TBC1D32 HELQ CENPK TRIM3 GJA3 GDF11 ADRA1A POU3F4 GMEB1 SFXN1 KCNN3 RUVBL1 SIKE1 PSMD5 SLC25A16 SNRNP48 ASIC5 TRAPPC12 RAD9A CAPN13 RMI2 NPY5R TRAF5 GPAT4 NPVF SLC2A9 FKBP5 MLLT3 STRADB CEP85L TSN TIMM50 MAP3K5 PLA2G4F ZNF622 PRLH NEFL ISG20L2 DLG1 FAM149B1 HAPLN1 GFI1B PSMC5 OLFM3 RPN2 GTPBP3 GP2 COX15 KPNA4 YAF2 GSK3B TAAR2 CHST9 BARHL1 CENPW PDGFRL BIN3 ATR TBC1D12 OBSL1 TXLNB TSPAN4 VIPR2 CHCHD3 LRRTM4 PTPRJ GPR18 LMX1A PYGB EFR3A GABRG1 TAX1BP1 RGS21 PMEL PHF20L1 HIKESHI EME1 SIPA1L2 CARTPT SCN3B CYBA POR SLC7A11 ATG9B CREM RFC3 DARS1 LSMEM1 RASSF7 KCNJ3 UTP25 NR2F1 CBLB GALNS ELMO3 ADCY8 SORT1 DOCK10 GET1 DRD3 RALY ATPAF2 DPP6 GJA1 ABAT PARP1 IFT88 RERGL RRP7A TPH2 PPP1R8 FEZF1 TAF6L RBP3 FZD9 ANKRD29 GOT2 DGKE CBX2 SCIN NUBP1 UQCRC1 SPEF2 MMS19 KL XPNPEP2 KERA CSPG5 MRPL9 GAS2L3 NAGPA HOXD13 RBMS2 EML6 DBX2 IMMT CAPN8 ZBTB7C PCBP4 HPCAL4 KCNE3 ELK3 CCKAR ZDHHC4 SCG2 SLC29A1 C5orf24 SAV1 VPS45 HDAC3 DNAJC27 ATP1A1 RPTOR INSYN2B CENPP CDC50A TM4SF1 VILL CPSF3 STK4 DNAAF9 DSCC1 GNRH1 EXOC1L MSL2 RNF123 COLQ TSR3 SP1 PITPNM3 KCNK16 HAND1 LETM1 MAST3 SMAP2 PRXL2C WNT16 IREB2 IRX4 RAD17 INPP4B PHACTR3 AFDN FLAD1 PRDM14 CBLN4 SLC2A6 SPPL2A SERINC4 CHERP OPN4 PTGR3 ERBIN FRMD7 POLQ NFX1 ILDR1 SERPINF1 P4HA3 MED18 TRPC5 ALG6 EPHB3 GABRG2 PAF1 SGCD IFT52 NCKIPSD MITD1 PAX6 GPI DAG1 PAFAH2 CEP41 CCRL2 VSX1 MFSD8 PSMD2 CD82 UGP2 KIF5C GRIFIN MPZL1 SLITRK6 DYRK3 DOCK4 MATN2 DLGAP5 SEMA3C RHBDF2 QKI ANKRD61 AGPS GAL FBXO34 ZNF143 STRAP SEMA3B KLHL1 DRG2 CASP8AP2 NPAS2 SLC39A9 RPE65 AVPR1A BABAM2 ANGEL1 RPP40 TMEM171 AIMP2 INHBA MTFR2 RFX7 DOP1A NTN1 TMEM150C HOXB13 ASB7 L3MBTL2 DDX46 MCMBP DCX DLL4 BFSP1 HTRA2 GLT8D2 GMEB2 ASB18 PPP2R5C ABHD10 PIGW LRRC45 CTNNA1 ADCY7 USP21 RAD51C TDP1 RTRAF TRIP12 CGGBP1 RGS20 ST8SIA1 HELLS PDE9A NT5DC2 MLLT10 ACAN GABARAPL2 CYP46A1 ATP8B2 RABEP1 HOXC13 ZMAT5 FERD3L KCNK15 WNT8B TMOD2 HK1 DUSP14 HSPG2 CAMK1D HS3ST1 FAM120B CUL3 LHPP MPP3 RMND5A PTHLH INSYN1 UBE3D ARNT2 NUBPL BCAP31 S1PR1 ADAMTS18 NUP210 KLHDC8B NUP37 FGF5 GDF6 MALSU1 FBXO3 C22orf23 ADAMTS14 MRPL54 LEAP2 ESCO1 NDUFB6 KCNK1 INTS6 CHRNA5 C1QL2 ADD2 GFRAL HOXD3 GPATCH4 BTBD19 CCDC171 MMS22L FTCD TRIP11 BLTP2 ATP12A PARD3 GLP1R GNAI1 MID1 CKAP2L IL12B CEP44 FZD2 LRFN1 TFAP2D ACTR5 IVD ONECUT1 KCNK10 GPR63 SLC38A7 WNT9A TTI2 INTS12 PNPT1 TESK2 XKR9 TRAF3 ELP6 OTP ERBB2 PHLPP2 MPPED2 PDLIM5 HOXB7 PRPSAP1 KIF5A CHAC1 WNT9B TNFSF15 INPP5K ZBTB8A FAM163B INSRR CERT1 WDR7 DOT1L WNT7A CLSTN2 NAP1L4 CHAF1B PLD6 SLC44A2 BARHL2 CORO2B ATP2A3 SLC4A9 UNC5C MALT1 RARS1 IFNE NT5DC1 CHCHD5 BPNT2 DOCK7 DRD5 SWAP70 DHX58 RHAG FH KCNRG CPA1 CLSPN TULP1 KLHDC2 CGA HMCN1 RAPGEF3 KCNA10 NAPA GCM2 BEND6 DAB2 KIZ HNMT IGFBP1 CELF1 DYNC2I1 HMGCS1 RAD23A ZDHHC23 PLPP7 GUCY1A2 MOK SLC32A1 GRK3 NDUFAF7 ASB9 BCORL1 IL1RAPL2 SERPINE3 EPB41L3 HOXC12 LUC7L3 WDR13 USP4 DNTT NANS SLF1 TOB2 TMEM11 DCBLD2 MAN2A1 GPR26 SHISAL1 GDF2 RAB25 TMEM174 ZFAND4 WDR76 COG2 PGAP6 WNT5B NRDC BPIFB6 TRMT9B YWHAB BMP5 MNAT1 MCC UQCC6 GOLM1 STK25 MAP4K5 GMPS PWWP2A RGS9 ASXL3 RNF10 PLPPR1 PMM1 GNAI2 C15orf61 NXPH3 MAB21L1 EPCIP EIF4G3 DLG5 ARSJ GABPB1 HSPBAP1 AMPD1 JCHAIN FAM43B HGD PPIL4 PLEKHG1 TMEM185A AKAP10 RFC5 INTS2 FAM20A ATG12 FMO3 DEAF1 MMP9 POP4 MTRF1L WEE2 SETD6 GIPC3 CDX4 DACT1 SCEL MATN4 DCAF10 MATN3 ELOVL4 CLPX THG1L PLA2G2E ACVR2A EZH1 DYNLT3 UBE3A REV3L ALAD PPIL2 AGPAT3 POLR3H DDX17 HDGF ATP6V0D1 HERC2 CHST8 WFDC1 RANBP1 UROD DNAAF2 RIBC2 IMPG1 MAPK10 SNX17 TMEM61 DDX52 DNAJC5 AFMID SRGAP1 POF1B MSGN1 NCK2 SLC46A1 REEP4 ABLIM2 TM9SF3 TAPT1 CD99L2 UNC79 TRHDE HMBOX1 MFSD11 TMEM39B PDK4 EPN3 LAPTM4A ADSL NPEPPS CPSF4 CDH6 OPN5 BICD1 TM4SF4 DYRK2 HNF1A MSH3 NARS2 SIRT3 MYBPH VSTM2L TRIM67 ARRDC4 POMT1 HIP1 ZDHHC22 CLN6 CYBB ADCK1 TNMD DARS2 HSDL2 BSX RAB19 GPR162 TADA2A PCYT1A ATF7IP ALOX5AP REXO5 CABP2 OSBPL7 TBXAS1 CEP120 SLC4A2 CDC123 ILKAP NHLRC2 CRX LMBRD1 ALS2CL FMOD TDRD9 CPA6 ROR2 LURAP1L MDGA1 ALX3 ENDOG PRKCB PTPN4 HIF1AN SPINK6
